Source: Rummagene, which extracts columns of genes from supplementary tables. Genes are given as human symbols even where the study used another organism, and not in the table's order.

Genes (14): BCAM, BSG, CD55, CD82, SEMA7A, CD47, TFRC, CD99, ACKR1, CD36, CD44, CD81, CD151, ICAM4
Column: 13071_2023_6031_MOESM5_ESM.docx-0-Name
Caption: reviewed from previous studies, and 18 candidates were selected for recombinant protein expression [13, 2**5**]  Additional file 5: Table S1. The human reticulocyte ectodomain protein library. Exception for CD108 as a positive control, entire ectodomain from remaining proteins were expressed. A Fc-tag (around 25 kDa) was incorporated into proteins

Paper: PMC10658926
